Gene lists read by software from the paper's tables and supplementary files (Rummagene). Names were converted to human gene symbols, whatever the organism studied; row order is not kept.

Genes (18): CAB39, FGFR1, G6PD, GCLC, GLS, GOT1, HK2, LDHA, MXI1, MYC, PKM, PLK3, PYGB, SETD2, SIX1, SLC1A5, SLC2A1, SP1
Column: 18_2022_Article_4228.nxml--Direct_target
Caption: cells is tightly regulated at transcriptional or post-transcriptional levels, where miRNAs play important roles [**1**]  miRNAs involved in cancer cell metabolic pathwaysGLUT1CAB39SP1PIK3R1, FOXO3aFGFR1HK2PKM2LDHAMCT1SIX1HIF-1αPLK3G6PD, PGD, TKTG6PDGlutaminolysisPGC-1αG6PCPYGBASCT2GLSc-MycGCLCGOT1MXI1

Paper: PMC8964646
